Paper: PMC9886283 (part 73 of 238)
Gene lists read by software from the paper's tables and supplementary files (Rummagene). Names were converted to human gene symbols, whatever the organism studied; row order is not kept.

Column: Table1.XLSX-target_module_dn_symbol-Unnamed_9
Caption: Click here for additional data file
Genes (1774): A2M AAGAB AAMDC AAR2 AARS1 ABCC3 ABCE1 ABCF1 ABCF3 ABL1 ACAD10 ACADVL ACAT1 ACAT2 ACIN1 ACKR3 ACLY ACO1 ACOT9 ACOX3 ACP1 ACP5 ACTB ACTL6B ACTN2 ACTN4 ACTR3 ACVRL1 ADAM8 ADAMTSL2 ADAP2 ADARB2 ADCY3 ADGRE5 ADGRG1 ADH1C ADH5 ADI1 ADIRF ADM ADTRP AFG3L2 AHNAK AIDA AIMP2 AK2 AK4 AKAP5 AKAP6 AKAP9 AKR1A1 AKR1C3 AKR7A2 ALAS1 ALDH1A1 ALDH3A1 ALDH6A1 ALDH7A1 ALDOA ALG5 ALOX15B ALPK1 AMD1 AMMECR1 AMT ANAPC13 ANAPC5 ANG ANGPTL2 ANK3 ANKFY1 ANKHD1 ANKMY1 ANKRA2 ANKZF1 ANO3 ANP32B ANXA1 ANXA2 ANXA3 ANXA4 ANXA7 AOC2 AP1M2 AP3B2 AP3D1 AP4M1 AP5Z1 APBB1IP APEX1 APLNR APOBR APOOL APPBP2 APPL1 AQP4 AQP7 ARF5 ARFGAP3 ARFIP1 ARFIP2 ARG2 ARHGAP1 ARHGAP25 ARHGAP33 ARHGEF11 ARHGEF2 ARHGEF3 ARHGEF4 ARHGEF5 ARHGEF9 ARL4C ARL6IP4 ARMC7 ARMC8 ARMCX6 ARMH3 ARNT2 ARPP19 ART3 ASAH1 ASAP3 ASB13 ASB6 ASB8 ASCC1 ASCC3 ASF1A ASF1B ASIC2 ASIC3 ASL ASPM ASS1 ATF1 ATF5 ATF6 ATG12 ATMIN ATOX1 ATP11B ATP1B1 ATP2B3 ATP5F1A ATP5F1D ATP5F1E ATP5MC1 ATP6V0B ATP6V0D1 ATP6V1D ATP8B4 ATRN ATRX ATXN10 AUNIP AURKA AXL AZI2 B4GALT4 B4GALT6 B4GAT1 BACE2 BAD BAG3 BAG4 BANF1 BAX BBLN BBOF1 BCL7B BCS1L BECN1 BEND5 BEST1 BET1L BEX3 BFSP1 BHLHE41 BID BIRC5 BLCAP BLMH BLNK BLTP2 BLVRA BLZF1 BMP2K BMP7 BNC1 BNIP3 BNIP3L BOP1 BORCS6 BPHL BRCA2 BRD1 BRSK2 BST1 BTG2 BUB1 BUB1B BUD23 BUD31 C1QB C1R C2CD5 C2orf42 C5orf15 CA6 CA9 CABP1 CACNA2D2 CACNB3 CACYBP CAD CADM3 CALCOCO1 CALU CAMSAP2 CANT1 CAPN1 CAPNS1 CARD9 CASC3 CASP7 CASP8 CASP9 CASQ1 CAST CBFB CBR1 CCDC121 CCDC134 CCDC186 CCDC85B CCDC86 CCDC92 CCHCR1 CCK CCL2 CCN1 CCNA2 CCNB1 CCNB2 CCNC CCND1 CCND3 CCNF CCP110 CCR5 CCT3 CCT5 CCT6B CD2 CD320 CD44 CD83 CD86 CD8A CD9 CD93 CD99 CDC123 CDC20 CDC25A CDC25B CDC42 CDC42EP2 CDC42SE1 CDC6 CDCA3 CDCA4 CDCA8 CDH13 CDHR1 CDIP1 CDIPT CDK1 CDK18 CDK20 CDK3 CDK4 CDK6 CDK7 CDKN1B CDKN3 CDR2 CDS2 CDT1 CDV3 CEBPB CELF2 CEMIP2 CENPC CENPF CENPO CEP350 CEP68 CEP76 CERK CETN3 CHAC1 CHAF1B CHD5 CHEK2 CHERP CHIC2 CHKB CHM CHMP4A CHMP6 CHP2 CHPF CHST2 CIAPIN1 CINP CIRBP CKAP4 CKAP5 CKS1B CKS2 CLCA4 CLCN7 CLIC1 CLIC4 CLIP4 CLMN CLPP CLSTN1 CLTB CLTC CMC2 CMPK1 CNDP2 CNKSR1 CNTLN COA1 COASY COG2 COG4 COL4A6 COL5A2 COL5A3 COMP COPB1 COPB2 COPZ1 COQ10B COQ3 COTL1 COX16 COX4I1 COX5B COX6C COX7B COX8A COXFA4L2 CPLANE1 CPM CPNE3 CRHR1 CRK CRKL CRTAP CRYZ CSDE1 CSK CSNK2A2 CSRP1 CTBP1 CTBS CTC1 CTNNBIP1 CTNND1 CTNS CTSD CTSF CTSL CUEDC1 CUL2 CUL9 CUTC CXCL10 CXXC1 CYB5R1 CYBB CYCS CYLD CYP2C9 CYP2R1 CYTH1 DAAM2 DAG1 DAPK3 DAPP1 DARS1 DBNDD1 DCAF6 DCK DCTD DDAH1 DDB2 DDIT4 DDO DDX19A DDX24 DDX31 DDX39A DDX42 DECR1 DEGS1 DEK DENND1B DENND3 DENND6B DENR DERA DFFA DGCR8 DGKG DHCR24 DHODH DHRS3 DHRS7 DHX15 DHX34 DICER1 DIPK1A DKK3 DLD DLGAP1 DLGAP5 DLX5 DMAC2 DMXL2 DNAI4 DNAJA2 DNAJA3 DNAJB1 DNAJB2 DNAJB4 DNAJB5 DNAJB9 DNAJC13 DNAJC16 DNAJC17 DNAJC4 DNAJC9 DNM1L DNMT1 DOCK9 DOP1B DPEP2 DPF2 DPH2 DPYSL2 DRAP1 DRC11 DSC2 DTX2 DTYMK DUSP14 DUSP3 DUSP4 DUT E4F1 EAPP EBNA1BP2 EBP ECD ECE1 ECH1 ECHS1 ECPAS EDEM1 EDN1 EEF1D EEF1E1 EFCAB14 EFHD1 EFNB3 EGFL6 EIF2B2 EIF3K EIF4A1 EIF4EBP1 EIF5 EIF5A ELAVL1 ELOVL6 ELP1 EMC2 EML1 EML2 EMP1 ENDOG ENO1 ENOPH1 ENTREP2 EOGT EPB41L2 EPB41L5 EPRS1 ERBIN ERF ERG28 ERH ERN1 ERO1A ERO1B ERP29 ESD ESRRA ETF1 ETFB ETFDH EXOSC2 EXPH5 EXT1 EYA2 EYA3 EZH2 F2RL1 F3 FAAP100 FABP5 FAM120A FAM149B1 FAM20B FAM216A FAM8A1 FANCG FASN FASTK FBLN2 FBXO2 FBXO21 FBXO38 FBXO42 FBXO7 FEN1 FEZ2 FGF1 FHL2 FILIP1L FIS1 FKBP1A FKBP4 FLNC FLOT2 FLT1 FLT4 FMO1 FMO2 FN1 FOLR3 FOSL1 FOXC2 FOXD2 FOXF2 FOXG1 FOXJ3 FOXK2 FOXO4 FPGS FPR3 FRAT1 FSTL1 FTL FURIN FUT1 FXYD7 FZD1 FZD6 FZR1 G3BP1 G6PD GAA GAB2 GABARAPL1 GABBR2 GABPB1 GABRG3 GADD45GIP1 GAL3ST1 GAL3ST4 GALE GALK1 GALNT14 GALNT2 GALNT7 GAR1 GAS6 GBP1 GBX2 GCKR GCLM GDF15 GEMIN2 GET1 GFPT2 GFRA2 GFUS GIN1 GINS2 GIT2 GJA1 GLOD4 GLRX GMFG GMPR2 GNAI2 GNAS GNB5 GNL2 GNPDA1 GNRH1 GOLGA1 GOLT1B GPAA1 GPATCH2L GPI GPR132 GPR157 GPRC5B GRB7 GRHPR GRIK4 GRIN2C GRK5 GRN GRPEL1 GRWD1 GSDMB GSS GSTM3 GSTO1 GTF2A2 GTF2E2 GTF2H4 GTF2H5 GTF3A GTF3C5 GTPBP3 GTPBP8 H2AZ1 H2BC11 H2BC12 H2BC21 H2BC5 HACD3 HADH HADHA HAPLN1 HAPLN2 HAT1 HAUS5 HBP1 HDAC1 HDAC2 HDAC9 HECA HELLS HIC1 HIKESHI HIVEP2 HK1 HLA-DPA1 HLA-DQB2 HLX HMG20B HMGB1 HMGCR HMGCS1 HMOX1 HNRNPL HOXB2 HOXC13 HP1BP3 HPSE HSD11B2 HSD17B10 HSD17B12 HSD17B6 HSD17B7 HSD17B8 HSP90AA1 HSPA14 HSPA1A HSPA4 HSPA6 HSPA8 HSPB1 HSPBP1 HSPD1 HSPH1 HTATSF1 HYAL3 IARS1 IARS2 ICAM1 ICAM3 ICE2 ICMT ICOSLG IDH1 IER3 IFIT1 IFNAR1 IFRD2 IFT25 IFT27 IFT81 IGF1R IGF2BP2 IGF2R IGFBP3 IGFBP5 IGSF6 IKBKG IL10RA IL11RA IL1R1 IL23A IL2RA IL36RN ILK ILRUN INF2 INPP1 INPP5K INSIG1 INTS13 IPO13 ITGA6 ITGA9 ITGAE ITGB1 ITGB1BP1 ITGB2 ITGB5 ITPKC ITPR1 ITSN2 JADE2 JCAD JMJD6 JPT1 JUN KANSL2 KAT2A KATNA1 KCND1 KCND2 KCNJ2 KCNJ3 KCNJ6 KCNK10 KCNMB2 KCTD13 KDELR2 KDM1A KDM2A KDM3A KDM4A KDM5B KDM7A KDM8 KEAP1 KHDC4 KHK KHSRP KIF11 KIF14 KIF15 KIF18B KIF20A KIF20B KIF21B KIF2C KIF4A KLF11 KLHDC2 KLHL12 KLHL18 KLHL23 KLHL24 KLHL4 KLK1 KLRF1 KRT10 KRT2 KRT8 KTN1 KXD1 L3MBTL1 LAIR1 LAMB1 LAMP3 LANCL1 LAP3 LARGE1 LARP4 LARP7 LBP LBR LCK LDHB LDOC1 LEF1 LEMD3 LGALS1 LGALS4 LGALS9 LHCGR LIG1 LIN37 LIN7C LIPA LLGL2 LMNB1 LMO7 LPGAT1 LRIG2 LRP10 LRPAP1 LRRC41 LRRC59 LRRC8B LRRN2 LRRN3 LSM1 LSM3 LSM4 LSM5 LSM6 LTA4H LTB4R LTBP1 LUM LY6G6C LYPLA1 LYRM1 LZTR1 MACF1 MACO1 MAD2L1 MADCAM1 MAGOHB MAGT1 MAN2B1 MAOB MAP1LC3B MAP2 MAP2K6 MAP3K2 MAP3K4 MAP4K2 MAPK1IP1L MAPK8IP3 MAPKAPK2 MAPRE2 MAST2 MAU2 MBOAT7 MBTPS1 MCAT MCFD2 MCMBP MCTS1 MCUR1 MDH2 MED28 MED6 MED9 MELK MEST METTL9 MGAT4A MGMT MICALL1 MIER2 MIF MILR1 MINDY1 MIPEP MIS18A MKI67 MKNK1 MLEC MLLT10 MMP12 MMP15 MMP24 MNAT1 MOAP1 MOB1A MOSPD1 MPI MPZL1 MR1 MRAS MRM2 MRPL12 MRPL13 MRPL16 MRPL19 MRPL22 MRPL24 MRPL35 MRPL58 MRPS11 MRPS16 MRPS22 MRPS7 MRTO4 MSH6 MSMO1 MSN MSR1 MSRB1 MT1M MT1X MTDH MTERF3 MTHFD1 MTHFD2 MTIF2 MTM1 MTMR6 MTOR MTPAP MXD4 MYBBP1A MYBL1 MYBPH MYC MYCBP MYF5 MYH9 MYO15B MYO16 MYOC MYOM2 N4BP1 NACAD NALF2 NAP1L1 NASP NAV2 NAXD NCAPG NCAPG2 NCAPH NCBP3 NCK2 NCOA2 NCOA3 NCOR2 NCR3 NCS1 NDC80 NDFIP1 NDUFA3 NDUFA6 NDUFAB1 NDUFAF3 NDUFB7 NDUFC1 NDUFS3 NEK11 NEK9 NENF NET1 NFATC4 NFIC NFKBIL1 NHERF2 NHP2 NID1 NIF3L1 NIPSNAP1 NIT1 NLGN1 NLGN3 NLRP1 NME4 NME5 NMI NMT1 NNT NOLC1 NOP56 NOSIP NOTCH4 NOX4 NPC1 NPDC1 NPEPL1 NPM1 NPM3 NPRL2 NR2F6 NRDC NRDE2 NRIP1 NRSN2 NSA2 NT5C NUBP1 NUCB2 NUDCD3 NUP155 NUP37 NUP54 NUP62 NUP85 NUP88 NUP93 NVL NXF3 NXPH4 NXT1 OAS1 OASL OGN OIP5 OLFML3 OR12D2 ORAI2 ORC1 ORC2 ORMDL2 OSBPL10 OSGIN1 OVOL1 OXA1L OXSR1 P2RY10 P4HA2 P4HB PACRG PAFAH1B1 PAFAH1B3 PAICS PAK4 PAPSS2 PARD6A PARP1 PARP11 PARP16 PARP2 PARP6 PCBD1 PCBP2 PCDH7 PCIF1 PCK2 PCLAF PCMT1 PCNA PCNT PCNX1 PCSK2 PCYT1A PDE6B PDE8B PDGFA PDGFRL PDHX PDIA4 PDIA5 PDK2 PDPR PDSS1 PDXK PDZD2 PDZD7 PEBP1 PEG10 PEPD PEX3 PFDN1 PFKFB2 PFKL PFN1 PGAM1 PGAP1 PGAP2 PGGHG PGM1 PGM3 PGRMC1 PHB1 PHC1 PHC2 PHF2 PHF20L1 PHGDH PHKB PHKG1 PI4K2A PICK1 PIGG PIGK PIK3C2B PIKFYVE PILRB PIN1 PIP4K2B PKD1 PKP2 PLA2G4A PLAT PLCB2 PLEK PLEKHA5 PLEKHB2 PLEKHG3 PLEKHM1 PLIN1 PLK1 PLK3 PLOD3 PLS1 PLSCR1 PLXNB2 PMEPA1 PMM2 PNKP PNP POFUT1 POGZ POLA2 POLD4 POLE2 POLR1C POLR2G POLR2I POLR2K POLR2L POLR3B PON3 POP4 PPA2 PPARA PPAT PPFIA2 PPIC PPID PPIH PPP1R12A PPP1R2 PPP2CA PPP2R5A PPP2R5E PPP3CB PRAF2 PRC1 PRDM10 PRDM2 PRIM1 PRKAA2 PRKAG1 PRKD2 PRKG1 PRLR PRP4K PRPF4 PRPH2 PRPSAP2 PRRC2C PRSS23 PRUNE2 PSD PSIP1 PSMA6 PSMA7 PSMB10 PSMB8 PSMD10 PSMD13 PSMD4 PSMD9 PSME1 PSME3 PSMG1 PSRC1 PTBP1 PTCH2 PTK2 PTMS PTPN1 PTPN12 PTPN9 PTPRF PTPRK PTTG1 PUF60 PUS7L PWP1 PXDN PXMP2 PYCARD PYCR1 PYGL RAB11FIP2 RAB11FIP5 RAB27B RAB32 RAB33A RAB35 RAB36 RABAC1 RACGAP1 RAD1 RAD51C RAD51D RAD9A RAE1 RAI14 RALBP1 RALY RALYL RAMP1 RAN RANBP10 RANBP3 RAP1A RAPSN RARA RARG RB1 RBBP4 RBM14 RBM15B RBM34 RBM39 RBM4 RBM8A RBMX RBPMS RCBTB2 REEP5 RERGL REXO2 RFX3 RGCC RHBDF1 RHEB RHOA RHOT1 RIOX2 RLIG1 RMND5B RNASE1 RNASEH2A RND3 RNF10 RNF114 RNF125 RNF13 RNF141 RNF167 RNF2 RNF43 RNF44 RNF8 RNH1 RNMT RNPEP RNPEPL1 RNPS1 ROBO1 RORC RPA1 RPAP2 RPIA RPL19 RPL34 RPL35A RPL36 RPL38 RPL5 RPN1 RPP30 RPP38 RPP40 RPS13 RPS2 RPS27L RPS4Y1 RPS6 RPS6KA1 RPS6KA3 RPS6KA6 RPSA RRAGA RREB1 RRM1 RRP1B RSF1 RSL24D1 RSRC1 RSRP1 RTN2 RTP4 RUNX1T1 RUVBL1 RXYLT1 RYR1 S100A13 S100A6 SACK1E SACM1L SALL2 SAP18 SAP30 SART1 SCAMP2 SCAMP4 SCAND1 SCARB1 SCCPDH SCD SCGB1D2 SCGN SCLY SCN1B SCN3A SCN4A SCNN1D SCRIB SCRN1 SDC1 SDHB SEC14L1 SEC23IP SEC31B SEH1L SENP6 SENP7 SERBP1 SERPINB13 SERPINB3 SERPINB8 SEZ6L2 SF3B5 SFPQ SGPL1 SGSM2 SH2D3A SH3GL1 SH3YL1 SHB SHLD2 SHMT2 SIAH1 SIGLEC7 SIGLEC9 SIN3B SIRT4 SIRT5 SKAP2 SKIC8 SKP2 SLA SLC12A6 SLC12A9 SLC14A2 SLC15A3 SLC16A6 SLC24A3 SLC25A12 SLC25A13 SLC25A28 SLC25A3 SLC25A6 SLC28A3 SLC2A6 SLC31A2 SLC35A1 SLC35B1 SLC35F2 SLC37A1 SLC38A1 SLC39A14 SLC43A1 SLC4A3 SLC52A1 SLC52A2 SLC5A6 SLC6A8 SLC75A1 SLC7A1 SLC7A8 SLC8A1 SLIRP SLITRK2 SLPI SMARCC1 SMARCD2 SMC2 SMC4 SMG1 SMG7 SMIM7 SMNDC1 SMPDL3B SMU1 SMUG1 SMYD5 SNAI2 SNAPC1 SNAPC3 SNCB SNCG SNED1 SNRNP40 SNRPB SNRPC SNRPE SNRPN SNX11 SNX13 SNX6 SNX7 SOCS2 SORBS3 SOX4 SP3 SP4 SPAG7 SPART SPATA20 SPATA2L SPATA7 SPDL1 SPIDR SPON2 SPOP SPOUT1 SPR SPRED2 SPRY1 SPRY2 SPRYD7 SPSB3 SPTB SQSTM1 SRGAP3 SRPRB SRRM1 SS18L2 SSPN SSR1 SSX2IP SSX7 ST13 ST18 ST3GAL2 ST3GAL4 ST8SIA5 STAM2 STAMBP STK10 STK25 STK39 STK4 STMN1 STUB1 STX16 STX4 STX6 STXBP1 STXBP5L SUCLG2 SUOX SUPT4H1 SUPT7L SUPV3L1 SUV39H1 SUZ12 SWAP70 SYNPO SYPL1 SYT13 TACC1 TACC3 TAF1A TAF1C TAF9B TAGLN TAL1 TATDN2 TBC1D16 TBC1D22A TBKBP1 TBL1X TBP TBPL1 TBX6 TCEA2 TCEAL4 TCERG1 TCF12 TCF4 TCL1A TCP1 TDP1 TENM3 TENT4A TEP1 TERF2IP TES TESK1 TET3 TEX10 TFAP2A TFB1M TFDP1 TFIP11 TGFB3 TGFBI TGFBR2 TGIF2 TGS1 THEM6 THEMIS2 THRA THSD7A THYN1 TIGAR TIMELESS TIMM9 TIPARP TIPIN TKT TLCD3A TLE1 TLK2 TLL2 TM7SF2 TM9SF2 TM9SF3 TMBIM1 TMBIM6 TMCO1 TMED10 TMED3 TMEM106C TMEM109 TMEM11 TMEM115 TMEM123 TMEM140 TMEM158 TMEM161A TMEM177 TMEM243 TMEM50A TMEM53 TMEM59L TMEM8B TMEM97 TMX1 TNFRSF10D TNFRSF21 TNFSF10 TNFSF12 TNFSF15 TNFSF8 TNIP1 TNIP2 TNKS TNS3 TOM1 TOMM34 TOMM70 TOP2A TOP2B TOR1A TOR4A TP53 TP53BP2 TP63 TPBG TPD52L2 TPI1 TPM1 TPMT TPO TPX2 TRAK2 TRAPPC13 TRAPPC3 TRAPPC6A TRAPPC9 TRDMT1 TREX2 TRIAP1 TRIB1 TRIB3 TRIM2 TRIM22 TRIM23 TRIM28 TRIM33 TRIM36 TRIM46 TRIM52 TRIM62 TRIP10 TRIP13 TRIP4 TRMT112 TRO TROAP TRPC6 TSC22D3 TSEN2 TSPAN3 TSPAN31 TSPAN4 TSPAN9 TSR1 TST TTC1 TTC19 TTC33 TTLL1 TTPAL TUBA1A TUBB4A TUBB4B TUBB6 TUBD1 TUBG1 TUBG2 TUBGCP5 TUFM TULP3 TUT4 TWF2 TXK TXLNA TXNL4A TXNRD1 TYMS U2SURP UAP1 UBE2A UBE2C UBE2D4 UBE2L6 UBE2S UBE3C UBE4B UBL4A UBN1 UBXN6 UCHL3 UCHL5 UCN UFM1 UFSP2 UGGT2 UIMC1 ULK2 UNC119B UPF3A UQCR10 UQCRC1 UQCRFS1 URB1 USP14 USP2 USP22 USP7 UTRN VAMP1 VAPB VAT1 VCP VDAC1 VEGFA VGLL4 VKORC1 VNN1 VNN2 VPS28 VPS41 VRK1 WARS1 WASF1 WASHC4 WASHC5 WDR19 WDR4 WDR62 WDR70 WDR82 WDTC1 WFDC1 WHRN WIPI1 WWTR1 XBP1 XCL1 XDH XPO1 XPOT YEATS2 YIPF3 YKT6 YME1L1 YOD1 YWHAQ ZBTB7B ZC2HC1A ZC3H13 ZC3H14 ZC3H3 ZCCHC8 ZDHHC24 ZDHHC4 ZDHHC6 ZEB1 ZER1 ZFAND5 ZFHX3 ZFP2 ZFP36 ZFP36L1 ZFP36L2 ZFYVE21 ZFYVE26 ZKSCAN5 ZKSCAN7 ZMYM3 ZMYM4 ZNF154 ZNF174 ZNF185 ZNF202 ZNF215 ZNF266 ZNF292 ZNF35 ZNF354A ZNF394 ZNF395 ZNF415 ZNF432 ZNF444 ZNF451 ZNF467 ZNF484 ZNF506 ZNF518A ZNF532 ZNF606 ZNF652 ZNF667 ZNF669 ZNF688 ZNF7 ZNF74 ZNF75D ZNF79 ZPR1 ZSCAN9 ZWINT ZZZ3

Column: Table1.XLSX-target_module_dn_symbol-Unnamed_10
Caption: Click here for additional data file
Genes (1865): A2M AAMDC AARS1 ABCA2 ABCC3 ABCF1 ABCF3 ABI3BP ABR ACAA2 ACADL ACADVL ACBD3 ACE ACHE ACKR3 ACLY ACO2 ACOT11 ACOT8 ACOT9 ACSL3 ACTB ACTN3 ACTR1B ACTR8 ACVR1 ADAM10 ADAM22 ADAM9 ADAMDEC1 ADAMTS6 ADAMTS8 ADAMTSL4 ADAP2 ADCY2 ADD1 ADGRL2 ADH5 ADI1 ADM ADM2 ADO AEN AFG3L2 AGBL2 AGFG2 AGPAT4 AGPS AHDC1 AJAP1 AKAP17A AKAP3 AKAP7 AKIRIN1 AKR1C1 AKR7A2 AKR7A3 AKT1 ALAS1 ALDH9A1 ALDOA ALDOB ALG12 ALG3 ALOX12 ALPK1 AMIGO2 AMPD3 AMT ANAPC15 ANGPTL2 ANKFY1 ANKRD26 ANKRD27 ANKRD36 ANO2 ANP32B ANP32E ANXA1 ANXA4 ANXA7 AP1G2 AP3D1 AP5Z1 APBB1 APBB3 APEX2 APIP APLNR APOBEC3G APP APPBP2 APPL1 APTX AQP5 AQP7 AQR ARAP1 ARAP2 ARF1 ARF6 ARFIP2 ARHGAP1 ARHGAP35 ARHGAP44 ARHGEF28 ARHGEF4 ARL2BP ARL6IP4 ARMCX3 ARMCX4 ARMH3 ARNT2 ARPC1B ARPP19 ARSB ART4 ASCC3 ASF1B ASNSD1 ASPM ASS1 ATAD5 ATF3 ATF4 ATF5 ATF6 ATG5 ATMIN ATN1 ATOSB ATP13A2 ATP1A2 ATP1A3 ATP1B1 ATP1B3 ATP2B2 ATP2B3 ATP5F1E ATP5MF ATP6V0B ATP6V1A ATP6V1C1 ATP6V1D ATR ATXN2 AURKA AVEN B3GALT4 B3GAT3 B4GALT1 B4GALT5 B4GAT1 BAD BAG3 BAG6 BAHD1 BANF1 BASP1 BAZ2A BBIP1 BBS4 BBS9 BCL7A BCL7B BCL7C BCL9 BDH2 BECN1 BFSP1 BGN BICRA BIRC5 BLCAP BLMH BLTP2 BLVRA BLVRB BMAL1 BMI1 BMP5 BMX BNIP1 BNIP2 BNIP3 BNIP3L BPHL BRAP BRCC3 BRD3OS BSDC1 BTBD2 BTN3A3 BUB1 BUB3 BYSL C11orf24 C1QBP C1QL1 C2CD5 C2orf42 C3 C5orf15 C6orf47 CA4 CA5B CAB39 CABP1 CACNA1C CACNA2D1 CACNB1 CACTIN CAD CALU CAMK1 CAMKV CAMSAP2 CANT1 CAP1 CAPN11 CAPN2 CARF CASC3 CASK CASP3 CASP5 CAT CBL CBX3 CCDC28A CCDC28B CCDC51 CCDC85B CCDC86 CCDC93 CCL8 CCNA2 CCNB1 CCNB1IP1 CCNB2 CCND1 CCNF CCNH CCNI CCNJL CCNL2 CCP110 CCR1 CCS CCT4 CCT5 CCT6A CCT8 CD151 CD1D CD27 CD300A CD320 CD40 CD44 CD53 CD86 CD9 CDA CDC20 CDC25A CDC25B CDC42 CDCA8 CDH16 CDH2 CDH9 CDIP1 CDK1 CDK19 CDK2 CDK4 CDK5R1 CDK7 CDKN1B CDKN2A CDKN3 CDS2 CDT1 CEBPB CEBPZ CEMIP2 CENPA CENPF CENPM CENPN CENPU CEP131 CEP152 CEP162 CEP72 CEP76 CETN3 CFAP410 CFAP69 CFB CHAC1 CHAF1B CHEK2 CHERP CHIC2 CHKB CHMP4A CHPF CIAO3 CIAPIN1 CIB1 CIC CIRBP CIRSR CIZ1 CKAP2 CKS1B CLEC7A CLIC1 CLIC4 CLOCK CLSTN1 CLTB CLTC CMA1 CMC2 CNDP2 CNN2 CNNM2 CNPY3 COA1 COASY COG2 COG4 COG7 COL4A5 COL5A3 COL8A2 COLEC12 COMMD4 COMMD8 COMMD9 COPB2 COPE COPS3 COPS7A COPZ1 COQ3 CORO1A COX16 COX6A1 COX6B1 COX7C COX8A CPA4 CPE CPNE3 CPSF1 CPSF7 CRABP1 CRK CRMP1 CRTAP CRTC1 CRYM CRYZ CRYZL1 CSDE1 CSE1L CSF1R CSK CSNK1A1 CSNK1G1 CSRP1 CSRP2 CTBP2 CTC1 CTF1 CTLA4 CTNNAL1 CTNND1 CTR9 CTSD CTSK CTSL CTSS CUEDC2 CUL4A CUX2 CX3CL1 CYB5R3 CYCS CYLD CYP11A1 CYP26B1 CYP27A1 CYP4B1 CYP4F12 CYTH2 CYTH4 DAG1 DAGLA DBF4 DCAF1 DCAF10 DCAF8 DCBLD2 DCK DCPS DCTD DCTN1 DCTN2 DCTN5 DCUN1D4 DCX DDAH1 DDHD2 DDO DDX10 DDX23 DDX39A DDX43 DDX47 DECR2 DENND1B DENND2A DENND6B DEPDC5 DEPTOR DERA DESI2 DFFA DGCR8 DHCR24 DHRS1 DHRS3 DHRS7 DHX15 DHX34 DHX40 DIDO1 DIP2A DIPK1A DKK3 DLD DLG4 DLGAP5 DMPK DNA2 DNAAF11 DNAJA2 DNAJA3 DNAJB1 DNAJB4 DNAJB5 DNAJC28 DNM1 DNM1L DNMT1 DNMT3A DOK2 DONSON DOP1A DPEP1 DPH2 DPM1 DPM3 DPYSL2 DPYSL3 DRC9 DSG2 DTX3 DUOX1 DUS1L DUSP11 DYNC1I2 DYNC2H1 DYNLT3 DZIP3 E2F4 ECD ECH1 ECHDC1 ECM1 ECM2 ECPAS EDEM1 EDEM3 EDN1 EED EEF1A2 EEF1D EEF1E1 EFCAB11 EFCAB14 EFCC1 EFNA3 EFNB3 EHBP1 EHBP1L1 EHD2 EHD3 EHMT1 EIF1 EIF2S2 EIF4A1 EIF4EBP1 EIF4G1 EIF5 ELAC2 ELAVL1 ELMO1 ELOVL6 ELP1 EMC7 EMCN ENO1 ENOPH1 ENPP4 ENTREP2 ENTREP3 EOGT EPB41L2 EPB41L5 EPHA1 EPHB6 EPRS1 EPS15 EPS15L1 EPS8 ERBB2 ERBB4 ERCC2 ERG28 ERN1 ERO1A ESPL1 ETFB ETNK1 ETNPPL ETS1 ETV1 ETV7 EXOC1 EXOC7 EXOSC2 EXOSC5 EXT1 EYA3 EZH2 FABP5 FAF1 FAM110B FAM174B FAM193B FAM20B FARP1 FASN FASTK FASTKD3 FAT1 FBL FBP1 FBXL2 FBXL5 FBXL7 FBXO21 FBXO3 FBXO34 FBXO38 FBXO41 FBXO7 FBXW7 FCMR FDFT1 FECH FEN1 FEZ1 FFAR3 FGR FIBP FIS1 FKBP1A FKBP2 FKBP3 FKBP4 FLCN FLOT2 FLRT2 FLT1 FLT3LG FMOD FN1 FNBP1L FOLR3 FOSL1 FOXA2 FOXD2 FOXJ3 FOXM1 FOXN3 FOXO3 FOXO4 FPGS FPR3 FRMPD1 FTL FUT3 G3BP1 GAA GAB2 GABPB1 GABRA4 GAGE1 GALE GALNT3 GANAB GAS7 GBP1 GBX2 GCAT GCC1 GCH1 GCK GCN1 GDF15 GDI1 GET1 GFPT1 GFUS GGA1 GGA3 GGNBP2 GIMAP6 GINS1 GJA1 GJA5 GLB1 GLI3 GLOD4 GLRX GLS2 GMPPA GNA14 GNAI2 GNAL GNAS GNAZ GNG12 GNPDA1 GOLGA1 GOLGB1 GOLT1B GPD1 GPR153 GPR161 GPR22 GPR37 GPRIN2 GPX1 GPX2 GRB2 GRB7 GREB1 GRK2 GRK6 GRN GRSF1 GRTP1 GRWD1 GSDMB GSTP1 GSTZ1 GTF2A2 GTF2E2 GTF3C5 GTPBP2 GTPBP4 GTPBP8 GTSE1 H1-3 H2AC13 H2AX H2BC11 H2BC12 H2BC5 H3-3B HACD3 HADH HAGH HAPLN2 HARS2 HAT1 HAUS4 HDAC11 HDAC2 HDAC5 HDAC9 HEATR1 HERC3 HEXA HIF1A HIRIP3 HK1 HLA-C HMG20B HMGCS1 HMGXB3 HNRNPA1 HNRNPH1 HOMER3 HOOK2 HOXC13 HPGD HPGDS HPR HPRT1 HPS1 HPSE2 HRK HSBP1 HSD11B2 HSD17B10 HSD17B14 HSDL2 HSP90AA1 HSP90B1 HSPA12A HSPA14 HSPA4 HSPA4L HSPA8 HSPB1 HSPD1 HSPH1 HTATSF1 HUWE1 HYAL1 HYAL3 HYOU1 IARS2 IBTK ICA1 ICAM5 ICE1 ICMT ID1 IDH1 IDH2 IDH3B IDUA IER5 IFI44 IFNAR1 IFRD2 IFT140 IFT22 IFT46 IFT56 IFT81 IGF1R IGF2BP2 IGF2R IGSF3 IL10RA IL10RB IL18RAP IL21R IL36R ILK IMPA2 IMPDH1 INA ING3 INHBB INPP1 INPP5A INTS5 IP6K1 IPO13 IPO5 IQGAP2 IRF2 ITGAE ITGB1 ITGB1BP1 ITGB1BP2 ITGB5 ITPKB ITPR1 ITPRID2 JADE1 JADE2 JAG1 JAM3 JARID2 JCAD JMJD1C JMJD6 JPT1 JRKL JTB KANK2 KAT2B KAT6A KAT7 KATNIP KCNA1 KCNC4 KCNH6 KCNK3 KCTD20 KDELR2 KDM2A KDM3A KDM4C KDM5A KDM6A KEAP1 KHDC4 KIAA0040 KIAA0930 KIDINS220 KIF15 KIF20A KIFBP KITLG KLF11 KLF2 KLF3 KLF8 KLHDC10 KLHDC8A KLHL24 KLHL36 KLK1 KLRD1 KMT2B KMT5B KPNA3 KREMEN2 KRT23 KTN1 KXD1 LAIR1 LAMB2 LAMC1 LAMP1 LAMP3 LAP3 LATS1 LAX1 LBR LCOR LDB1 LDB2 LDB3 LDHB LDLR LDOC1 LEMD3 LEPROTL1 LGALS1 LGALS4 LIG1 LILRB3 LIN37 LINS1 LMAN1 LPAR6 LPGAT1 LPIN1 LRFN3 LRIG2 LRP1 LRP10 LRP6 LRPAP1 LRRC1 LRRC32 LRRC59 LRRK1 LSM3 LSM4 LSM5 LY6G6C LYPLA1 LYRM1 MACF1 MACROD1 MAD2L1 MAGED1 MAGOH MAK MAK16 MAN1A1 MAN2B1 MAP1LC3B MAP2K2 MAP2K3 MAP2K7 MAP3K1 MAP3K13 MAP3K4 MAP4K3 MAPK1IP1L MAPK7 MAPK8IP2 MAPK9 MAPKAPK2 MAPRE3 MAST2 MAST3 MAT2B MAZ MBNL1 MBNL2 MBTPS1 MCC MCCC2 MCF2 MCM3 MCM3AP MCM6 MCMBP MCPH1 MCTS1 ME1 ME2 MED24 MED25 MED27 MEGF6 MEIS2 MELK MEOX2 METTL13 METTL5 MEX3C MFAP2 MFAP3 MFHAS1 MGAT2 MICALL1 MICU1 MIER2 MIF MIPEP MITF MKLN1 MKNK1 MLEC MMP24 MNS1 MOB1A MOB3B MPC2 MPG MPZL1 MRPL12 MRPL17 MRPL19 MRPL33 MRPL42 MRPS16 MRPS2 MRPS7 MSL1 MSL2 MSMO1 MST1 MT1X MTA1 MTERF3 MTHFD1 MTHFD2 MTHFS MTIF2 MTMR2 MTO1 MUL1 MVP MYBL2 MYBPH MYC MYCBP MYL6B MYL9 MYO10 MYO15B MYO1E MYO5A MYO6 MYRIP N4BP2L2 N4BP3 NAA16 NAAA NAALAD2 NAIP NAP1L4 NBR1 NCAN NCAPD2 NCAPG NCBP2 NCF2 NCOA3 NCOA4 NCSTN NDC80 NDOR1 NDUFA6 NDUFAF3 NDUFB5 NDUFS3 NEK1 NEK3 NELL2 NENF NET1 NF1 NF2 NFE2L2 NFIL3 NFYC NGFR NGRN NHLRC2 NIPBL NIPSNAP1 NIT1 NKTR NLE1 NLGN1 NME6 NME7 NMI NMNAT2 NMT1 NNT NOL9 NOLC1 NOP16 NOP56 NOSIP NOTCH4 NPC2 NPDC1 NPEPL1 NPLOC4 NPM1 NPRL3 NPTX2 NR2F6 NR4A1 NR4A2 NR4A3 NRIP1 NRIP2 NRP1 NSA2 NSL1 NT5DC2 NT5DC3 NTF3 NUCB2 NUCKS1 NUDCD3 NUP133 NUP205 NUP62 NUP85 NUP88 NUP93 NUSAP1 NVL NXF1 OGFOD2 OGG1 OMD OPTN ORC3 ORC5 ORMDL2 OSBPL10 OSBPL3 OVOL1 OXA1L OXSR1 P2RX7 P4HA2 P4HTM PACC1 PACS2 PAF1 PAFAH1B1 PAFAH1B3 PAFAH2 PAK4 PAPSS2 PARP1 PARP2 PARVA PATZ1 PAX6 PAX8 PBX3 PCBD1 PCCB PCDH12 PCDHB11 PCMT1 PCNA PCOLCE2 PCSK1N PCTP PCYT1A PDCD11 PDE6B PDHX PDK3 PDXK PEA15 PEBP1 PEG10 PELI2 PER3 PEX5 PFAS PFKFB2 PFKL PFN1 PFN2 PGAM1 PGBD5 PGF PGGT1B PGM1 PGPEP1 PGRMC1 PHB2 PHGDH PIERCE1 PIEZO2 PIK3C2B PIK3CA PIK3IP1 PIK3R4 PILRA PIN1 PIN4 PIP4K2B PIP5K1C PITX2 PKM PLA2G15 PLA2G4A PLCG1 PLCH2 PLCL1 PLD2 PLEC PLEKHA2 PLEKHA5 PLEKHB2 PLEKHF1 PLEKHH3 PLEKHM1 PLEKHO1 PLIN2 PLK1 PLK3 PLOD3 PLP2 PLPPR4 PLSCR1 PLXNA3 PLXNB2 PMAIP1 PMEPA1 PMM2 PNKP PNO1 PNP PNPLA4 PNPLA6 PODXL2 POGLUT1 POLB POLE3 POLH POLR1C POLR1D POLR1E POLR2G POLR2I POLR2K POLR2L POLR3D POMP POMT1 POMT2 POP4 POP5 POT1 POU3F3 PPAT PPFIA4 PPFIBP1 PPIE PPIH PPIL2 PPIP5K1 PPOX PPP1R1A PPP1R2 PPP1R37 PPP1R7 PPP1R9A PPP2R2A PPP2R3C PPP2R5A PPP2R5E PPP4C PPP4R2 PRCP PRELP PRIM1 PRKAB2 PRKACA PRKAG1 PRKAR1B PRKCG PRKG1 PRMT1 PRMT5 PRMT7 PROCR PROM1 PRPF3 PRPF4 PRPS2 PRRG2 PRSS12 PRSS16 PRSS23 PRSS3 PRUNE2 PSIP1 PSKH1 PSMB3 PSMB4 PSMB8 PSMC3IP PSMD1 PSMD13 PSMD14 PSMD2 PSMD3 PSMD4 PSMD9 PSME1 PSME2 PSMG1 PSRC1 PTAFR PTDSS1 PTPN1 PTPN12 PTPN14 PTPN22 PTPRC PTPRF PTPRK PTPRR PTPRU PTTG1 PTX3 PUF60 PUS1 PWP1 PXMP2 PXN PYCR1 PYGL QDPR QRICH1 R3HCC1 RAB11FIP2 RAB14 RAB1B RAB31 RAB4A RAB5IF RAB8A RAB8B RABAC1 RAD1 RAD21 RAD23A RAD51AP1 RAD52 RAE1 RAI14 RALA RALGAPA1 RALGPS1 RAMP2 RAN RAP1GDS1 RASA1 RASA4 RASGRP1 RASIP1 RB1 RBFOX1 RBM14 RBM23 RBM25 RBM34 RBM5 RBM6 RBMX RBX1 RCBTB2 RECQL REEP5 RELA RELN RENBP REPIN1 RERE REST REV3L REX1BD RFC2 RFC4 RFNG RFTN1 RFX2 RFX5 RGCC RGS17 RHBDD3 RHBDF1 RHBDL1 RHEB RHOA RHOT2 RINT1 RIPK2 RIPOR1 RMDN3 RMI1 RNASEH2A RNF123 RNF128 RNF2 RNF208 RNF24 RNF25 RNF31 RNF4 RNF44 RNFT2 RNMT RNPS1 ROBO1 ROBO3 ROCK1 ROGDI RPA1 RPA3 RPGRIP1L RPIA RPL10A RPL11 RPL14 RPL32 RPL34 RPL35A RPL36AL RPN1 RPRD1A RPS14 RPS2 RPS27A RPS27L RPS4Y1 RPS6 RPS6KA1 RPS8 RRAGA RRAGD RRM1 RRP1B RTCA RTF2 RTN1 RTN2 RTN3 RTRAF RUVBL1 RWDD1 RXYLT1 S100A10 S100A13 S100A3 S100A5 S100A6 S100A8 SACM1L SAMD14 SAR1B SARAF SASH3 SC5D SCAF8 SCAMP2 SCAND1 SCARB1 SCARF1 SCCPDH SCGB1D2 SCN4A SCO2 SCP2 SDAD1 SDC1 SDHB SEC14L1 SEC23A SEC23B SEC31B SEC61A1 SEC61G SERPINB9 SERPINH1 SERTAD3 SETDB1 SF3B3 SGK1 SGSM3 SH2D3A SHB SHFL SIGLEC9 SIRT4 SKAP1 SKIC8 SKP1 SKP2 SLAMF8 SLC11A2 SLC14A1 SLC14A2 SLC17A9 SLC19A2 SLC1A5 SLC20A1 SLC22A17 SLC25A13 SLC25A15 SLC25A36 SLC25A4 SLC25A6 SLC26A4 SLC27A5 SLC28A3 SLC2A1 SLC2A6 SLC2A9 SLC35B1 SLC35E2B SLC35F2 SLC37A4 SLC38A10 SLC38A2 SLC49A3 SLC4A1AP SLC66A2 SLC68A1 SLC6A8 SLC7A1 SLC7A5 SLC7A8 SLC8A1 SLC8B1 SLC9A2 SLIRP SMARCA4 SMARCC1 SMARCD2 SMARCE1 SMC2 SMC4 SMC6 SMG1 SMNDC1 SMUG1 SNED1 SNIP1 SNRPD1 SNRPD2 SNRPE SNRPN SNW1 SNX10 SNX13 SNX3 SNX6 SNX7 SOD2 SOS2 SOX12 SOX4 SP3 SP4 SPATA20 SPATA6 SPCS1 SPDEF SPDL1 SPEG SPG21 SPI1 SPINT1 SPON2 SPR SPRED2 SPRY1 SPRY2 SPSB3 SPTAN1 SPTBN1 SPTLC1 SPTLC2 SQLE SQSTM1 SRD5A1 SRF SRI SRP54 SRPK1 SRPK3 ST3GAL6 ST7 STAMBP STAU2 STIP1 STK17A STK25 STK4 STMN1 STS STUB1 STX4 STXBP1 STYK1 SUGCT SUPT16H SUPT20H SUPT3H SUPV3L1 SURF1 SURF2 SUV39H1 SUZ12 SV2A SYF2 SYNC SYNGR1 SYNPO SYNRG SYPL1 TAC3 TACC3 TADA3 TAF1C TAF5L TAPBPL TARS1 TATDN2 TBC1D16 TBC1D4 TBC1D8B TBCB TBL1X TBL1XR1 TBP TBX6 TCEA2 TCERG1 TCIRG1 TCN2 TCP11L1 TDG TDP1 TEAD3 TEDC2 TEKT2 TELO2 TENT4A TERF2IP TES TESK1 TFAM TFAP2A TFG TGFB3 TGFBI TGM2 THAP11 THOC5 THOC7 THYN1 TIMELESS TIMM17A TIMM17B TIMM23 TIMM9 TIMP2 TINAGL1 TIPIN TJP1 TKT TLCD3A TLE1 TLE5 TLK2 TM9SF2 TM9SF3 TMBIM6 TMC5 TMCO1 TMED10 TMEM109 TMEM11 TMEM121 TMEM134 TMEM14B TMEM151B TMEM158 TMEM160 TMEM223 TMEM243 TMEM50A TMEM87A TMEM97 TMSB10 TNFRSF11A TNFRSF17 TNFRSF21 TNFRSF25 TNFSF12 TNIP1 TNIP2 TNNI3 TNS1 TOB1 TOB2 TOLLIP TOMM34 TOMM70 TOP2A TOP2B TOR1A TOR3A TOR4A TP53BP2 TPI1 TPM1 TPRKB TRAF3 TRAF5 TRAK2 TRAPPC3 TRAPPC6A TREM2 TRIAP1 TRIB1 TRIB3 TRIM14 TRIM23 TRIM29 TRIM3 TRIM33 TRIM62 TRIP13 TROAP TRPC1 TSC1 TSEN2 TSFM TSKU TSNAX TSPAN1 TSPAN15 TSPAN3 TSPAN4 TSPAN6 TST TTC23 TTK TTLL3 TTYH1 TUBA1A TUBB3 TUBB6 TUBG2 TUFM TUT4 TWF2 TXLNA TXLNG TXN TXN2 TXNDC9 TXNL4A TXNRD1 TYMS UAP1 UBA2 UBAC1 UBE2A UBE2C UBE2G1 UBE2I UBE2L3 UBE2O UBE2S UBE3B UBE3C UBP1 UBQLN2 UBR7 UCHL1 UCN UFC1 UFM1 UGDH ULK1 UMPS UNC13A UNC5C UNKL UPF3B UQCR10 UQCRC1 UROS USP1 USP11 USP14 USP22 USP39 USP46 USP48 USP49 USP7 UTP14A UTP18 UVRAG VAPB VASH1 VAT1 VAV2 VDAC1 VEGFA VGLL4 VILL VKORC1 VOPP1 VPS13B VPS16 VPS28 VPS54 VRK1 WASHC4 WASHC5 WBP2 WBP4 WDHD1 WDR1 WDR12 WDR3 WDR4 WDR70 WDR82 WDTC1 WFS1 WIPF2 WIPI1 WNT6 WRAP53 WSCD1 WT1 WWC1 WWC3 XBP1 XCL1 XPO1 XPOT YARS2 YBX3 YIF1A YIPF5 YKT6 YME1L1 YPEL5 YTHDC2 YTHDF2 YY1 ZBTB10 ZBTB43 ZBTB6 ZC2HC1C ZC3H11A ZCCHC4 ZCCHC8 ZDHHC24 ZDHHC6 ZER1 ZFP36 ZFP36L1 ZFP36L2 ZFR2 ZKSCAN8 ZMIZ1 ZMPSTE24 ZMYM1 ZMYM3 ZNF106 ZNF117 ZNF154 ZNF174 ZNF184 ZNF200 ZNF212 ZNF219 ZNF235 ZNF239 ZNF268 ZNF273 ZNF274 ZNF292 ZNF324 ZNF354A ZNF395 ZNF415 ZNF423 ZNF451 ZNF506 ZNF574 ZNF688 ZNF75D ZNF768 ZNF79 ZNF821 ZNF83 ZNRD2 ZSCAN9 ZWINT
